Paper: PMC2727959
Source: Rummagene, which extracts columns of genes from supplementary tables. Genes are given as human symbols even where the study used another organism, and not in the table's order.

Column: pone.0006779.s001.xls-Tabelle1-Unnamed_7
Caption: rate (FDR) by the method of Benjamini & Hochberg (shown in the Supplementary Information, **Table S1**)  Supplementary Information, C99I45F vs mock, C99V50F vs mock, C99WT vs mock(0.15 MB XLS)  Click here for additional data file
Genes (287): GSPT2, PER1, PRPH, ADGRB3, CLK4, ALDOA, CTSV, BHLHE40, PCBP2, CCDC85B, EHD3, CD44, GBE1, DOK4, SYNM, HGF, SHOX2, HIC2, PDLIM1, CEP350, NMU, MGAT4C, PRPS2, SLC18A1, SRPX, GPD1L, ASPH, ABCB4, GPR22, HS2ST1, COL4A2, FZD5, FEV, PTPRO, BAALC, BACH2, TNFAIP6, NR3C1, CASK, CYB5B, FLRT1, ADCY1, INSM1, TXNL4B, MID1IP1, PTGIR, SGK1, MTUS1, TSPAN7, TIAM1, BCHE, MAPT, TIMP2, TRAF5, KLHL7, TMEM259, AKTIP, CNTN1, DENND2A, NNAT, ADAMTS9, GM2A, NQO2, DCN, RP2, FOXN3, EBP, MAGI1, SERPINA5, ATRNL1, PCSK1N, UXT, MOCOS, WDR13, SUV39H1, MED14, RREB1, ROBO1, ALK, PLPP3, LRBA, CYB5A, SEMA3C, TRIM29, PCTP, RPS6KA2, RPP40, SPRY2, GRM7, VPS4A, MTCL1, SRSF11, SNX10, APRT, PHF8, GAP43, GRIA2, ACTA2, POPDC3, RGS16, CUX2, TFE3, ELN, MERTK, PTPRR, PQBP1, CIAPIN1, FTSJ1, PKD1, CYB561, CREB5, PCDH17, ARAF, TNIK, NRP1, CLPB, NEFH, NAIP, MAGEH1, TACC2, CYBA, FDXR, SORBS3, LGALS3, ARPC1B, SPR, LTBP1, ADGRG2, CARTPT, RAPGEF4, SLC16A1, SAMD4A, EXOSC5, DYNLT3, SLC6A15, ELMO1, FASTKD4, DDX28, SLC35F2, TKT, PLP2, PREP, TNS3, METTL13, ZBTB18, NQO1, TRAPPC2L, ADA, NFIB, DOCK9, CYP26B1, SRSF7, ARHGEF3, WDR45, FOXO3, NDRG1, HECA, DPT, FGF14, TMEM208, ARHGEF6, NR1D2, TLE2, OSBPL1A, MFAP4, DIAPH2, ZNF117, LMNA, CCNE1, XRCC2, DDC, SYN1, BMP7, EIF2AK3, CLK1, SPTBN1, APP, VCAN, TREX2, RAB29, STEAP3, MAP1A, ICAM2, CSPG5, MAP1B, FAM216A, GNG11, JADE3, DEPTOR, ANKRD10, ENPP2, NLGN4X, HEBP2, PRSS12, CADM1, NUDT11, CCN1, COL4A1, OSBPL10, NRN1, SLC12A7, CBFA2T2, MGP, GPM6B, CHRM3, SH3BP5, TSR2, NREP, CEBPD, MACROD1, PIEZO1, SYP, CCDC22, FGL1, CA12, CACNA1D, H2AC18, CYLD, ABTB2, CHST5, SLC18A2, WWP2, DCHS1, SEZ6L, OSBPL3, LEPR, PHLDA1, DDR2, NUMA1, FLNC, TIMM17B, MAOA, TRA2A, RRAGD, CHEK2, DLK1, GLRB, NTRK2, GYS1, KIF5C, WSB1, ARHGDIA, SYNE3, PBX1, CHMP1A, HS3ST2, TBC1D4, BDNF, SH2B3, TFPI2, SLC1A1, RIDA, ELK1, TLE1, GALNS, POLR3B, JAG1, SCG2, TBL3, AMFR, GLDC, MT1X, TMBIM4, AK3, ITPKB, ANKRD6, ARHGAP26, NBL1, MAN1A1, ADAMTS3, ASS1, GALNT14, DNMT3A, RAB31, DUT, HK2, USP9X, CD99, RGS7, WWC1, DST, RPH3A, TMEM204, FOCAD, NEUROG2, ACD, COG5
